Paper: PMC11067708
Source: Rummagene, which extracts columns of genes from supplementary tables. Genes are given as human symbols even where the study used another organism, and not in the table's order.

Column: Table_1.xlsx-Gene_list-Supplementary_Table_1_Gene_panel_list
Genes (86): AKT1 AKT2 AKT3 ALK AR ARAF AXL BRAF BTK CBL CCND1 CDK4 CDK6 CHEK2 CSF1R CTNNB1 DDR2 EGFR ERBB2 ERBB3 ERBB4 ERCC2 ESR1 EZH2 FGFR1 FGFR2 FGFR3 FGFR4 FLT3 FOXL2 GATA2 GNA11 GNAQ GNAS H3-3A H3C2 HNF1A HRAS IDH1 IDH2 JAK1 JAK2 JAK3 KDR KIT KNSTRN KRAS MAGOH MAP2K1 MAP2K2 MAP2K4 MAPK1 MAX MDM4 MED12 MET MTOR MYC MYCN MYD88 NFE2L2 NRAS NTRK1 NTRK2 PDGFRA PDGFRB PIK3CA PIK3CB PPP2R1A PTPN11 RAC1 RAF1 RET RHEB RHOA ROS1 SF3B1 SMAD4 SMO SPOP SRC STAT3 TERT TOP1 U2AF1 XPO1

Column: Table_1.xlsx-Gene_list-Unnamed_1
Genes (48): ARID1A ATM ATR ATRX BAP1 BRCA1 BRCA2 CDK12 CDKN1B CDKN2A CDKN2B CHEK1 CREBBP FANCA FANCD2 FANCI FBXW7 MLH1 MRE11 MSH2 MSH6 NBN NF1 NF2 NOTCH1 NOTCH2 NOTCH3 PALB2 PIK3R1 PMS2 POLE PTCH1 PTEN RAD50 RAD51 RAD51B RAD51C RAD51D RB1 RNF43 SETD2 SLX4 SMARCA4 SMARCB1 STK11 TP53 TSC1 TSC2

Column: Table_1.xlsx-Gene_list-Unnamed_2
Genes (47): AKT1 AKT2 AKT3 ALK AR AXL BRAF CCND1 CCND2 CCND3 CCNE1 CDK2 CDK4 CDK6 CDKN2A CDKN2B EGFR ERBB2 ESR1 FGF19 FGF3 FGFR1 FGFR2 FGFR3 FGFR4 FLT3 IGF1R KIT KRAS MDM2 MDM4 MET MYC MYCL MYCN NTRK1 NTRK2 NTRK3 PDGFRA PDGFRB PIK3CA PIK3CB PPARG RICTOR TERT TSC1 TSC2

Column: Table_3.xlsx-Sheet1-Unnamed_3
Genes (69): AKT1 AKT2 ALK ARID1A ATM ATR ATRX AXL BAP1 BRCA1 BRCA2 CBL CCND1 CCND2 CCND3 CDK12 CDK4 CDKN2A CHEK1 CHEK2 CREBBP CSF1R CTNNB1 ERBB3 FANCA FANCD2 FBXW7 FGFR1 FGFR2 FGFR3 FGFR4 FLT3 JAK3 MAP2K1 MAP2K2 MDM2 MDM4 MET MLH1 MRE11 MSH6 MYC NF1 NF2 NFE2L2 NOTCH1 NOTCH2 NOTCH3 NTRK1 PALB2 PDGFRA PDGFRB PIK3CA PIK3R1 PMS2 POLE PTCH1 RAD50 RAD51 RHEB RNF43 ROS1 SETD2 SLX4 SMARCA4 TERT TP53 TSC1 TSC2

Column: Table_4.xlsx-Tabelle1-Supplementary_Table_4_Nanostring_nCounter_PanCancer_Immune_Profiling_Panel_Gene_List_A_Adaptive_F_Inflammation_H_Humoral_I_Innate; Table_5.xlsx-norm_all_genes_log2-Supplementary_Table_5_Normalized_raw_gene_expression_data_log2_obtained_with_the_nCounter_and_analysed_using_the_nSolver_4_0_Analysis_Software
Genes (765): A2M ABCB1 ABCF1 ABL1 ADA ADORA2A AGK AICDA AIRE AKT3 ALAS1 ALCAM AMBP AMMECR1L ANP32B ANXA1 APOE APP ARG1 ARG2 ATF1 ATF2 ATG10 ATG12 ATG16L1 ATG5 ATG7 ATM AXL BAGE BATF BAX BCL10 BCL2 BCL2L1 BCL6 BID BIRC5 BLK BLNK BMI1 BST1 BST2 BTK BTLA C1QA C1QB C1QBP C1R C1S C2 C3 C3AR1 C4B C4BPA C5 C6 C7 C8A C8B C8G C9 CAMP CARD11 CARD9 CASP1 CASP10 CASP3 CASP8 CC2D1B CCL1 CCL11 CCL13 CCL14 CCL15 CCL16 CCL17 CCL18 CCL19 CCL2 CCL20 CCL21 CCL22 CCL23 CCL24 CCL25 CCL26 CCL27 CCL28 CCL3 CCL3L1 CCL4 CCL5 CCL7 CCL8 CCND3 CCR1 CCR2 CCR3 CCR4 CCR5 CCR6 CCR7 CCR9 CCRL2 CD14 CD160 CD163 CD164 CD180 CD19 CD1A CD1B CD1C CD1D CD1E CD2 CD200 CD207 CD209 CD22 CD24 CD244 CD247 CD27 CD274 CD276 CD28 CD33 CD34 CD36 CD37 CD38 CD3D CD3E CD3G CD4 CD40 CD40LG CD44 CD46 CD47 CD48 CD5 CD53 CD55 CD58 CD59 CD6 CD63 CD68 CD7 CD70 CD74 CD79A CD79B CD80 CD81 CD83 CD84 CD86 CD8A CD8B CD9 CD96 CD99 CDH1 CDH5 CDK1 CDKN1A CEACAM1 CEACAM6 CEACAM8 CEBPB CFB CFD CFI CFP CHIT1 CHUK CKLF CLEC4A CLEC4C CLEC5A CLEC6A CLEC7A CLU CMA1 CMKLR1 CNOT10 CNOT4 COG7 COL3A1 COLEC12 CR1 CR2 CREB1 CREB5 CREBBP CRP CSF1 CSF1R CSF2 CSF2RB CSF3 CSF3R CT45A1 CTAG1B CTAGE1 CTCFL CTLA4 CTSG CTSH CTSL CTSS CTSW CX3CL1 CX3CR1 CXCL1 CXCL10 CXCL11 CXCL12 CXCL13 CXCL14 CXCL16 CXCL2 CXCL3 CXCL5 CXCL6 CXCL8 CXCL9 CXCR1 CXCR2 CXCR3 CXCR4 CXCR5 CXCR6 CYBB CYFIP2 CYLD DDX43 DDX50 DEFB1 DHX16 DMBT1 DNAJC14 DOCK9 DPP4 DUSP4 DUSP6 EBI3 ECSIT EDC3 EGR1 EGR2 EIF2B4 ELANE ELK1 ENG ENTPD1 EOMES EP300 EPCAM ERCC3 ETS1 EWSR1 F12 F13A1 F2RL1 FADD FAS FCER1A FCER1G FCER2 FCF1 FCGR1A FCGR2A FCGR2B FCGR3A FEZ1 FLT3 FLT3LG FN1 FOS FOXJ1 FOXP3 FPR2 FUT5 FUT7 FYN G6PD GAGE1 GATA3 GNLY GPATCH3 GPI GTF3C1 GUSB GZMA GZMB GZMH GZMK GZMM HAMP HAVCR2 HCK HDAC3 HLA-A HLA-B HLA-C HLA-DMA HLA-DMB HLA-DOB HLA-DPA1 HLA-DPB1 HLA-DQA1 HLA-DQB1 HLA-DRA HLA-DRB3 HLA-DRB4 HLA-E HLA-G HMGB1 HPRT1 HRAS HSD11B1 ICAM1 ICAM2 ICAM3 ICAM4 ICOS ICOSLG IDO1 IFI16 IFI27 IFI35 IFIH1 IFIT1 IFIT2 IFITM1 IFITM2 IFNA1 IFNA17 IFNA2 IFNA7 IFNA8 IFNAR1 IFNAR2 IFNB1 IFNG IFNGR1 IFNL1 IFNL2 IGF1R IGF2R IGLL1 IKBKB IKBKE IKBKG IL10 IL10RA IL11 IL11RA IL12A IL12B IL12RB1 IL12RB2 IL13 IL13RA1 IL13RA2 IL15 IL15RA IL16 IL17A IL17B IL17F IL17RA IL17RB IL18 IL18R1 IL18RAP IL19 IL1A IL1B IL1R1 IL1R2 IL1RAP IL1RAPL2 IL1RN IL2 IL21 IL21R IL22 IL22RA1 IL22RA2 IL23A IL23R IL24 IL25 IL26 IL27 IL2RA IL2RB IL2RG IL3 IL32 IL33R IL34 IL36R IL3RA IL4 IL4R IL5 IL5RA IL6 IL6R IL6ST IL7 IL7R IL9 ILF3 INPP5D IRAK1 IRAK2 IRAK4 IRF1 IRF2 IRF3 IRF4 IRF5 IRF7 IRF8 IRGM ISG15 ISG20 ITCH ITGA1 ITGA2 ITGA2B ITGA4 ITGA5 ITGA6 ITGAE ITGAL ITGAM ITGAX ITGB1 ITGB2 ITGB3 ITGB4 ITK JAK1 JAK2 JAK3 JAM3 JAML KIR3DL1 KIR3DL2 KIR3DL3 KIT KLRB1 KLRC1 KLRC2 KLRD1 KLRF1 KLRG1 KLRK1 LAG3 LAIR2 LAMP1 LAMP2 LAMP3 LBP LCK LCN2 LCP1 LGALS3 LIF LILRA1 LILRA4 LILRA5 LILRB1 LILRB2 LILRB3 LRP1 LRRN3 LTA LTB LTBR LTF LTK LY86 LY9 LY96 LYN MAF MAGEA1 MAGEA12 MAGEA3 MAGEA4 MAGEB2 MAGEC1 MAGEC2 MAP2K1 MAP2K2 MAP2K4 MAP3K1 MAP3K5 MAP3K7 MAP4K2 MAPK1 MAPK11 MAPK14 MAPK3 MAPK8 MAPKAPK2 MARCO MASP1 MASP2 MAVS MBL2 MCAM MEF2C MEFV MERTK MFGE8 MICA MICB MIF MME MNX1 MPPED1 MR1 MRC1 MRPS5 MS4A1 MS4A2 MSR1 MST1R MTMR14 MUC1 MX1 MYD88 NCAM1 NCF4 NCR1 NEFL NFATC1 NFATC2 NFATC3 NFATC4 NFKB1 NFKB2 NFKBIA NLRC5 NLRP3 NOD1 NOD2 NOL7 NOS2 NOTCH1 NRP1 NT5E NUBP1 NUP107 OAS3 OSM PASD1 PAX5 PBK PDCD1 PDCD1LG2 PDGFC PDGFRB PECAM1 PIK3CD PIK3CG PIN1 PLA2G1B PLA2G6 PLAU PLAUR PMCH PNMA1 POLR1G POLR2A POU2AF1 POU2F2 PPARG PPBP PPIA PRAME PRF1 PRG2 PRKCD PRKCE PRM1 PRPF38A PSEN1 PSEN2 PSMB10 PSMB7 PSMB8 PSMB9 PSMD7 PTGDR2 PTGS2 PTPRC PVR PYCARD RAG1 REL RELA RELB REPS1 RIGI RIPK2 ROPN1 RORA RORC RPS6 RRAD RUNX1 RUNX3 S100A12 S100A7 S100A8 S100B SAA1 SAP130 SBNO2 SDHA SELE SELL SELPLG SEMG1 SERPINB2 SERPING1 SF3A3 SH2B2 SH2D1A SH2D1B SIGIRR SIGLEC1 SLAMF1 SLAMF6 SLAMF7 SLC11A1 SMAD2 SMAD3 SMPD3 SOCS1 SPA17 SPACA3 SPANXB1 SPINK5 SPN SPO11 SPP1 SSX1 SSX4 ST6GAL1 STAT1 STAT2 STAT3 STAT4 STAT5B STAT6 SYCP1 SYK SYT17 TAB1 TAL1 TANK TAP1 TAP2 TAPBP TARP TBK1 TBP TBX21 TCF7 TFE3 TFEB TFRC TGFB1 TGFB2 THBD THBS1 THY1 TICAM1 TICAM2 TIGIT TIRAP TLK2 TLR1 TLR10 TLR2 TLR3 TLR4 TLR5 TLR6 TLR7 TLR8 TLR9 TMEFF2 TMUB2 TNF TNFAIP3 TNFRSF10B TNFRSF10C TNFRSF11A TNFRSF11B TNFRSF12A TNFRSF13B TNFRSF13C TNFRSF14 TNFRSF17 TNFRSF18 TNFRSF1A TNFRSF1B TNFRSF4 TNFRSF8 TNFRSF9 TNFSF10 TNFSF11 TNFSF12 TNFSF13 TNFSF13B TNFSF14 TNFSF15 TNFSF18 TNFSF4 TNFSF8 TOLLIP TP53 TPSAB1 TPTE TRAF2 TRAF3 TRAF6 TREM1 TREM2 TRIM39 TTK TUBB TXK TXNIP TYK2 UBC ULBP2 USP39 USP9Y VCAM1 VEGFA VEGFC XCL2 XCR1 YTHDF2 ZAP70 ZC3H14 ZKSCAN5 ZNF143 ZNF205 ZNF346

Column: Table_4.xlsx-Tabelle1-Unnamed_1
Genes (217): ABCB1 ALCAM BST1 BST2 BTLA CCR1 CCR2 CCR3 CCR4 CCR5 CCR6 CCR7 CCR9 CD14 CD160 CD163 CD164 CD180 CD19 CD1A CD1B CD1C CD1D CD1E CD2 CD200 CD207 CD209 CD22 CD24 CD244 CD247 CD27 CD274 CD276 CD28 CD33 CD34 CD36 CD37 CD38 CD3D CD3E CD3G CD4 CD40 CD40LG CD44 CD46 CD47 CD48 CD5 CD53 CD55 CD58 CD59 CD6 CD63 CD68 CD7 CD70 CD74 CD79A CD79B CD80 CD81 CD83 CD84 CD86 CD8A CD8B CD9 CD96 CD99 CDH1 CDH5 CEACAM6 CEACAM8 CLEC4C CR1 CR2 CSF1R CSF2RB CSF3R CTLA4 CXCR1 CXCR3 CXCR4 CXCR5 CXCR6 DPP4 ENTPD1 FAS FCER2 FCGR1A FLT3 ICAM1 ICAM2 ICAM3 ICAM4 ICOS ICOSLG IFITM1 IFNGR1 IGF1R IGF2R IL10RA IL12RB1 IL15RA IL17RA IL18R1 IL18RAP IL1R1 IL1R2 IL21R IL2RB IL2RG IL3RA IL4R IL5RA IL6R IL6ST IL7R ITGA1 ITGA2 ITGA2B ITGA4 ITGA5 ITGA6 ITGAE ITGAL ITGAM ITGAX ITGB1 ITGB2 ITGB3 ITGB4 KIR2DL1 KIR2DL3 KIR2DS1 KIR3DL1 KIR3DL2 KIR3DS1 KIT KLRB1 KLRC2 KLRD1 KLRK1 LAG3 LAIR2 LAMP1 LAMP2 LAMP3 LILRA4 LILRA5 LRP1 LY9 MCAM MME MRC1 MSR1 MST1R MUC1 NCAM1 NCR1 NRP1 NT5E PDCD1 PDCD1LG2 PECAM1 PLAUR POLR1G PTGDR2 PTPRC PVR SELE SELL SELPLG SIGLEC1 SLAMF1 SLAMF6 SLAMF7 SPN TFRC THBD THY1 TLR1 TLR10 TLR2 TLR3 TLR4 TLR6 TLR8 TLR9 TNFRSF10B TNFRSF10C TNFRSF11A TNFRSF12A TNFRSF13B TNFRSF13C TNFRSF14 TNFRSF17 TNFRSF18 TNFRSF1A TNFRSF1B TNFRSF4 TNFRSF8 TNFRSF9 TNFSF10 TNFSF11 TNFSF13 TNFSF13B TNFSF14 TNFSF4 TNFSF8 TREM1 VCAM1

Column: Table_4.xlsx-Tabelle1-Unnamed_2
Genes (735): A2M ABCB1 ABCF1 ADA ADORA2A AGK AICDA AIRE AKT3 ALAS1 ALCAM AMBP AMMECR1L ANXA1 APOE APP ARG1 ARG2 ATF1 ATF2 ATG10 ATG12 ATG16L1 ATG5 ATG7 ATM AXL BAGE BATF BAX BCL10 BCL2 BCL2L1 BCL6 BID BLK BLNK BMI1 BST1 BST2 BTK BTLA C1QA C1QB C1R C1S C2 C3 C3AR1 C4B C5 C6 C7 C8A C8B C8G C9 CAMP CARD11 CARD9 CASP1 CASP10 CASP3 CASP8 CC2D1B CCL1 CCL11 CCL13 CCL14 CCL15 CCL16 CCL17 CCL18 CCL19 CCL2 CCL20 CCL21 CCL23 CCL24 CCL25 CCL26 CCL27 CCL28 CCL3 CCL3L1 CCL4 CCL5 CCL7 CCL8 CCND3 CCR1 CCR2 CCR3 CCR4 CCR5 CCR6 CCR7 CCR9 CCRL2 CD14 CD160 CD163 CD164 CD180 CD19 CD1A CD1B CD1C CD1D CD1E CD2 CD200 CD209 CD22 CD24 CD244 CD247 CD27 CD274 CD276 CD28 CD33 CD34 CD36 CD37 CD38 CD3D CD3E CD3G CD4 CD40 CD40LG CD44 CD46 CD47 CD48 CD5 CD53 CD55 CD58 CD59 CD6 CD63 CD68 CD7 CD70 CD74 CD79A CD79B CD80 CD81 CD83 CD84 CD86 CD8A CD8B CD9 CD96 CD99 CDH1 CDH5 CEACAM1 CEACAM6 CEACAM8 CEBPB CFB CFD CFI CFP CHIT1 CHUK CKLF CLEC4A CLEC4C CLEC5A CLEC6A CLEC7A CLU CMA1 CMKLR1 CNOT10 CNOT4 COG7 COL3A1 COLEC12 CR1 CR2 CREB1 CREB5 CRP CSF1R CSF2RB CSF3R CT45A1 CTAG1B CTAGE1 CTCFL CTLA4 CTSG CTSH CTSL CTSS CTSW CX3CL1 CX3CR1 CXCL1 CXCL10 CXCL11 CXCL12 CXCL13 CXCL14 CXCL16 CXCL2 CXCL3 CXCL5 CXCL6 CXCL9 CXCR2 CXCR3 CXCR4 CXCR5 CXCR6 CYBB CYFIP2 CYLD DDX43 DDX50 DEFB1 DHX16 DMBT1 DOCK9 DPP4 DUSP4 DUSP6 EBI3 ECSIT EDC3 EGR1 EGR2 ELANE ELK1 ENG ENTPD1 EOMES EP300 EPCAM ERCC3 ETS1 EWSR1 F12 F13A1 FADD FAS FCER1A FCER1G FCER2 FCF1 FCGR1A FEZ1 FLT3 FLT3LG FN1 FOXJ1 FOXP3 FPR2 FUT5 FUT7 FYN G6PD GAGE1 GATA3 GNLY GPATCH3 GPI GTF3C1 GUSB GZMA GZMB GZMH GZMK GZMM HAMP HAVCR2 HCK HDAC3 HLA-A HLA-B HLA-C HLA-DMA HLA-DMB HLA-DOB HLA-DPA1 HLA-DPB1 HLA-DQA1 HLA-DQB1 HLA-DRA HLA-DRB3 HLA-DRB4 HLA-E HLA-G HMGB1 HPRT1 HRAS HSD11B1 ICAM1 ICAM2 ICAM3 ICAM4 ICOS ICOSLG IDO1 IFI16 IFI27 IFI35 IFIH1 IFIT1 IFIT2 IFITM1 IFITM2 IFNA1 IFNA17 IFNA2 IFNA7 IFNA8 IFNAR1 IFNAR2 IFNB1 IFNG IFNGR1 IFNL1 IFNL2 IGF2R IGLL1 IKBKB IKBKE IKBKG IL10 IL10RA IL11 IL11RA IL12B IL12RB1 IL12RB2 IL13 IL13RA1 IL13RA2 IL15 IL15RA IL16 IL17A IL17B IL17F IL17RA IL17RB IL18 IL18R1 IL18RAP IL19 IL1A IL1B IL1R1 IL1R2 IL1RAP IL1RAPL2 IL1RN IL2 IL21 IL21R IL22 IL22RA1 IL22RA2 IL23A IL23R IL24 IL25 IL26 IL2RA IL2RB IL2RG IL3 IL32 IL33R IL34 IL36R IL3RA IL4 IL4R IL5 IL5RA IL6 IL6R IL7 IL7R ILF3 INPP5D IRAK1 IRAK2 IRAK4 IRF1 IRF2 IRF3 IRF4 IRF5 IRF7 IRF8 IRGM ISG15 ISG20 ITCH ITGA1 ITGA2B ITGA4 ITGA5 ITGA6 ITGAE ITGAL ITGB1 ITGB2 ITGB3 ITGB4 ITK JAK1 JAK2 JAK3 JAM3 JAML KIR2DL1 KIR2DL3 KIR2DS1 KIR3DL1 KIR3DL2 KIR3DL3 KIR3DS1 KIT KLRB1 KLRC1 KLRC2 KLRD1 KLRF1 KLRG1 KLRK1 LAG3 LAIR2 LAMP1 LAMP2 LAMP3 LBP LCK LCN2 LCP1 LGALS3 LIF LILRA1 LILRA4 LILRA5 LILRB1 LILRB2 LILRB3 LRP1 LRRN3 LTA LTB LTBR LTF LTK LY86 LY9 LY96 LYN MAF MAGEA1 MAGEA12 MAGEA3 MAGEA4 MAGEB2 MAGEC1 MAGEC2 MAP2K1 MAP2K2 MAP2K4 MAP3K1 MAP3K5 MAP3K7 MAP4K2 MAPK1 MAPK11 MAPK14 MAPK3 MAPK8 MAPKAPK2 MARCO MASP1 MASP2 MAVS MBL2 MCAM MEF2C MEFV MERTK MFGE8 MICA MICB MIF MME MNX1 MPPED1 MR1 MRC1 MRPS5 MS4A2 MSR1 MST1R MTMR14 MUC1 MX1 MYD88 NCAM1 NCF4 NCR1 NEFL NFATC1 NFATC2 NFATC3 NFATC4 NFKB1 NFKB2 NFKBIA NLRC5 NLRP3 NOD1 NOD2 NOL7 NOS2 NOTCH1 NRP1 NT5E NUBP1 NUP107 OAS3 OSM PASD1 PAX5 PBK PDCD1 PDCD1LG2 PDGFC PDGFRB PECAM1 PIK3CD PIK3CG PIN1 PLA2G6 PLAU PLAUR PMCH PNMA1 POLR1G POLR2A POU2AF1 POU2F2 PPARG PPBP PPIA PRAME PRF1 PRG2 PRKCD PRKCE PRM1 PRPF38A PSEN1 PSEN2 PSMB10 PSMB7 PSMB8 PSMB9 PSMD7 PTGDR2 PTGS2 PTPRC PVR PYCARD RAG1 REL RELA RELB REPS1 RIGI RIPK2 ROPN1 RORA RORC RPS6 RRAD RUNX1 RUNX3 S100A12 S100A7 S100A8 S100B SAA1 SAP130 SBNO2 SDHA SELE SELL SELPLG SEMG1 SERPINB2 SERPING1 SF3A3 SH2B2 SH2D1A SH2D1B SIGIRR SIGLEC1 SLAMF1 SLAMF6 SLAMF7 SLC11A1 SMAD2 SMAD3 SMPD3 SOCS1 SPA17 SPACA3 SPANXB1 SPINK5 SPN SPO11 SPP1 SSX1 SSX4 ST6GAL1 STAT1 STAT2 STAT3 STAT4 STAT5B STAT6 SYCP1 SYK SYT17 TAB1 TAL1 TANK TAP1 TAP2 TAPBP TBK1 TBP TBX21 TCF7 TFE3 TFEB TFRC TGFB1 TGFB2 THBD THBS1 THY1 TICAM1 TICAM2 TIGIT TIRAP TLK2 TLR1 TLR10 TLR2 TLR3 TLR4 TLR5 TLR6 TLR7 TLR8 TLR9 TMEFF2 TMUB2 TNF TNFAIP3 TNFRSF10B TNFRSF10C TNFRSF11A TNFRSF11B TNFRSF12A TNFRSF13B TNFRSF13C TNFRSF14 TNFRSF17 TNFRSF18 TNFRSF1A TNFRSF1B TNFRSF4 TNFRSF8 TNFRSF9 TNFSF10 TNFSF11 TNFSF12 TNFSF13B TNFSF14 TNFSF15 TNFSF18 TNFSF4 TNFSF8 TOLLIP TPSAB1 TPTE TRAF2 TRAF3 TRAF6 TREM1 TREM2 TRG TRIM39 TTK TUBB TXK TXNIP TYK2 UBC ULBP2 USP39 USP9Y VCAM1 VEGFA VEGFC XCL2 XCR1 YTHDF2 ZAP70 ZC3H14 ZKSCAN5 ZNF143 ZNF205 ZNF346

Column: Table_6.xlsx-HALLMARK_INTERFERON_GAMMA_RESPO-Supplemenary_Table_6_GSEA_-_lists_of_genes_in_differentially_expressed_pathways
Genes (81): BST2 C1R C1S CASP1 CASP3 CASP8 CCL2 CCL5 CCL7 CD274 CD38 CD40 CD74 CD86 CDKN1A CFB CMKLR1 CSF2RB CXCL10 CXCL11 CXCL9 FAS FCGR1A GZMA HLA-A HLA-B HLA-DMA HLA-DQA1 HLA-G ICAM1 IDO1 IFI27 IFI35 IFIH1 IFIT1 IFIT2 IFITM2 IFNAR2 IL10RA IL15 IL15RA IL2RB IL4R IL6 IL7 IRF1 IRF2 IRF4 IRF5 IRF7 IRF8 ISG15 ISG20 JAK2 KLRK1 MX1 MYD88 NFKB1 NFKBIA NLRC5 NOD1 OAS3 PSMB10 PSMB8 PSMB9 PTGS2 RIGI RIPK2 SERPING1 SLAMF7 SOCS1 STAT1 STAT2 STAT3 STAT4 TAP1 TAPBP TNFAIP3 TNFSF10 TXNIP VCAM1

Column: Table_6.xlsx-HALLMARK_INTERFERON_ALPHA_RESPO-SYMBOL
Genes (34): BST2 C1S CASP1 CASP8 CCRL2 CD47 CD74 CSF1 CXCL10 CXCL11 HLA-C IFI27 IFI35 IFIH1 IFIT2 IFITM1 IFITM2 IL15 IL4R IL7 IRF1 IRF2 IRF7 ISG15 ISG20 LAMP3 MX1 PSMB8 PSMB9 RIPK2 SELL STAT2 TAP1 TXNIP

Column: Table_6.xlsx-HALLMARK_IL2_STAT5_SIGNALING-SYMBOL
Genes (56): ABCB1 ALCAM BATF BCL2 BCL2L1 CASP3 CCND3 CCR4 CD44 CD48 CD79B CD81 CD83 CD86 CSF1 CSF2 CTLA4 CXCL10 EOMES FLT3LG ICOS IFNGR1 IGF1R IGF2R IL10 IL10RA IL13 IL18R1 IL1R2 IL2RA IL2RB IL33R IL3RA IL4R IRF4 IRF8 ITGA6 ITGAE LIF LTB MAPKAPK2 MUC1 NRP1 NT5E RORA SELL SOCS1 SPP1 TLR7 TNFRSF18 TNFRSF1B TNFRSF4 TNFRSF8 TNFRSF9 TNFSF10 TNFSF11

Column: Table_6.xlsx-HALLMARK_IL6_JAK_STAT3_SIGNALIN-SYMBOL
Genes (56): A2M CCL7 CCR1 CD14 CD36 CD38 CD44 CD9 CSF1 CSF2 CSF2RB CSF3R CXCL1 CXCL10 CXCL11 CXCL13 CXCL3 CXCL9 EBI3 FAS IFNAR1 IFNGR1 IL12RB1 IL13RA1 IL15RA IL17RA IL17RB IL18R1 IL1B IL1R1 IL1R2 IL2RA IL2RG IL3RA IL4R IL6 IL6ST IL7 IRF1 ITGA4 ITGB3 LTB LTBR MYD88 PDGFC SOCS1 STAT1 STAT2 STAT3 TGFB1 TLR2 TNF TNFRSF12A TNFRSF1A TNFRSF1B TYK2

Column: Table_6.xlsx-HALLMARK_INFLAMMATORY_RESPONSE-SYMBOL
Genes (86): AXL BST2 C3AR1 CCL17 CCL2 CCL20 CCL22 CCL24 CCL5 CCL7 CCR7 CCRL2 CD14 CD40 CD48 CD55 CD70 CDKN1A CLEC5A CMKLR1 CSF1 CSF3 CSF3R CX3CL1 CXCL10 CXCL11 CXCL6 CXCL8 CXCL9 CXCR6 CYBB EBI3 ICAM1 ICAM4 ICOSLG IFITM1 IFNAR1 IL10 IL10RA IL12B IL15 IL15RA IL18 IL18R1 IL18RAP IL1A IL1B IL1R1 IL2RB IL4R IL6 IL7R IRAK2 IRF1 IRF7 ITGA5 ITGB3 LAMP3 LCK LIF LTA LYN MARCO MEFV MSR1 NFKB1 NFKBIA NLRP3 NOD2 OSM PLAUR PSEN1 PVR RELA RIPK2 SELE SELL SLAMF1 TAPBP TLR1 TLR2 TLR3 TNFRSF1B TNFRSF9 TNFSF10 TNFSF15

Column: Table_6.xlsx-HALLMARK_COMPLEMENT-SYMBOL
Genes (55): C1QA C1R C1S C2 C3 C9 CASP1 CASP10 CASP3 CCL5 CD36 CD40LG CD46 CD55 CD59 CEBPB CFB CLU CR1 CR2 CTSH CTSL CTSS CXCL1 DOCK9 DPP4 DUSP6 FCER1G FN1 FYN GATA3 GZMA GZMB GZMK IL6 IRF1 IRF2 IRF7 ITGAM JAK2 LAMP2 LCK LGALS3 LRP1 LTF LYN PIK3CG PLAUR PRKCD PSEN1 PSMB9 S100A12 SERPINB2 SERPING1 TNFAIP3

Column: Table_6.xlsx-HALLMARK_PI3K_AKT_MTOR_SIGNALIN-SYMBOL
Genes (21): ATF1 CDK1 CDKN1A CXCR4 ECSIT HRAS IL2RG IL4 IRAK4 LCK MAP3K7 MAPK1 MAPK8 MYD88 NOD1 PIN1 SMAD2 STAT2 TBK1 TNFRSF1A TRAF2

Column: Table_6.xlsx-HALLMARK_XENOBIOTIC_METABOLISM-SYMBOL
Genes (18): ALAS1 APOE ARG1 ARG2 CCL25 CD36 CFB CRP CYFIP2 FAS HPRT1 HSD11B1 IL1R1 IRF8 MBL2 PSMB10 TGFB2 TNFRSF1A

Column: Table_6.xlsx-HALLMARK_UV_RESPONSE_DN-SYMBOL
Genes (15): AKT3 COL3A1 FYN IGF1R ITGB3 KIT MAPK14 NFKB1 NRP1 PDGFRB PIK3CD PPARG PRKCE RUNX1 SMAD3

Column: Table_6.xlsx-LTE2_UP_V1_DN-SYMBOL
Genes (21): BCL2 BST2 CASP8 IFI27 IFI35 IFIH1 IFIT1 IFITM1 IGF1R IL24 IRF7 ISG15 JAK2 LAMP3 MICB NOTCH1 NRP1 OAS3 PSMB9 RIGI TAP1
